Paper: PMC3938186
Source: Rummagene, which extracts columns of genes from supplementary tables. Genes are given as human symbols even where the study used another organism, and not in the table's order.

Column: v1.xml-Table_7-Gene
Genes (25): ACADVL, AMPD1, CPT2, ENO3, ETFDH, GK, GYS1, LAMP2, LDHA, MT-CO1, MT-CO2, MT-CO3, MT-CYB, MT-ND1, MT-ND4, PFKM, PGAM2, PGK1, PHKA1, POLG2, PYGM, SGCA, SGCG, SLC25A4, TK2
